Paper: PMC9633814
Gene lists read by software from the paper's tables and supplementary files (Rummagene). Names were converted to human gene symbols, whatever the organism studied; row order is not kept.

Column: 41467_2022_34438_MOESM4_ESM.xlsx-Final_Prot-Unnamed_5
Caption: Out of a combined dataset of 4022 unique proteins identified across all **1**  Supplementary Data 1
Genes (1216): A1BG, A2M, AARS1, ABCB11, ABCB6, ABCC1, ABCC4, ABCC5, ABHD16A, ABI1, ABRACL, ACAA1, ACAA2, ACADM, ACADVL, ACLY, ACO2, ACP1, ACR, ACSL3, ACSL5, ACTA1, ACTA2, ACTB, ACTBL2, ACTG1, ACTN1, ACTN2, ACTN3, ACTN4, ACTR1A, ACTR1B, ACTR2, ACTR3, ACY1, ADAM10, ADAMTSL4, ADCY6, ADD1, ADD2, ADD3, ADH1A, ADH1B, ADH4, ADRA2A, ADSL, AFM, AGPAT1, AGT, AGTPBP1, AHNAK, AHSG, AIFM1, AK2, AKAP19, AKR7A2, ALAD, ALB, ALDH16A1, ALDOA, ALDOB, ALDOC, ALOX12, AMBP, AMPD2, ANGPTL3, ANGPTL6, ANK1, ANK3, ANKRD26, ANKRD65, ANO5, ANO6, ANXA1, ANXA11, ANXA2, ANXA6, ANXA7, AP2B1, APCS, APMAP, APOA1, APOA2, APOA4, APOA5, APOB, APOC1, APOC2, APOC3, APOC4, APOD, APOE, APOF, APOH, APOL1, APOM, APPL2, AQP1, ARAP1, ARCN1, ARF1, ARF3, ARF4, ARF5, ARF6, ARHGAP45, ARHGAP6, ARHGDIA, ARHGDIB, ARHGEF2, ARHGEF25, ARHGEF3, ARL6IP5, ARPC1B, ARPC2, ARPC3, ARPC4, ARPC5, ASAP1, ASAP2, ASB10, ASL, ATG16L1, ATL1, ATL3, ATP1A1, ATP2A1, ATP2A2, ATP2A3, ATP2B1, ATP2B2, ATP2B4, ATP2C1, ATP5F1A, ATP5F1B, ATP5F1C, ATP5F1D, ATP5ME, ATP5MF, ATP5MF-PTCD1, ATP5MK, ATP5PB, ATP5PD, ATP5PF, ATP5PO, ATP6AP2, ATP6V0C, ATP6V0D1, ATP6V1A, ATP6V1B2, ATP6V1E1, ATP8A1, AZGP1, B2M, B3GAT1, BANF1, BASP1, BCAM, BCAP31, BICD1, BIN2, BLMH, BLVRB, BMP1, BPIFB1, BPIFC, BRWD3, BSG, BTK, C1QA, C1QB, C1QBP, C1QC, C1R, C1RL, C1S, C2, C3, C4A, C4B, C4BPA, C4BPB, C5, C6, C7, C8A, C8B, C8G, C9, CA1, CA2, CAD, CALCOCO1, CALD1, CALM2, CALM3, CALR, CAMK1, CAMP, CAND1, CANX, CAP1, CAPN1, CAPNS1, CAPZA1, CAPZA2, CAPZB, CASS4, CAT, CAVIN2, CCDC40, CCS, CCT2, CCT3, CCT4, CCT5, CCT6A, CCT6B, CCT7, CCT8, CD14, CD226, CD247, CD34, CD36, CD44, CD47, CD5, CD58, CD5L, CD6, CD68, CD82, CD84, CD9, CDC37, CDC42, CDC42BPB, CDC50A, CDH23, CDH5, CDS2, CDSN, CEP126, CEP350, CERS2, CETP, CFB, CFD, CFH, CFHR1, CFI, CFL1, CHCHD3, CHD3, CHTOP, CILK1, CKAP5, CKM, CLDN5, CLEC1B, CLEC3B, CLIC1, CLINT1, CLTA, CLTC, CLU, CMIP, CMTM5, CMTM6, CNDP1, CNN2, CNN3, CNNM1, CNST, CNTN2, COL18A1, COL6A3, COLEC10, COLEC11, COMP, COMT, COPA, COPB1, COPB2, COPE, COPG1, CORO1A, CORO1B, CORO1C, COTL1, COX4I1, COX5B, COX6C, COX7A2, COXFA4, CP, CPB2, CPN1, CPN2, CPS1, CPT1A, CRACD, CRB1, CRIP2, CRKL, CRLF3, CROCC, CRP, CRTAC1, CS, CSK, CSRP1, CST3, CST7, CTSD, CTSG, CTTN, CXCL12, CYB5B, CYB5R1, CYB5R3, CYBB, CYC1, CYFIP1, CYP27C1, CYP2B6, DAAM1, DAD1, DARS1, DBN1, DBNL, DCD, DCTN1, DCTN2, DDOST, DECR1, DENND3, DERA, DHRS7, DIAPH1, DIAPH2, DLD, DLST, DMBT1, DMD, DMKN, DMTN, DNAH10, DNAH12, DNAH2, DNAJB11, DNAJC13, DNAJC3, DNM1L, DOCK10, DOCK8, DOK1, DOK2, DOK3, DPM3, DPYSL2, DPYSL3, DSG1, DSP, DSTN, DUSP3, DYNC1H1, DYNLL1, ECE1, ECH1, ECHS1, ECM1, EDAR, EEF1A1, EEF1B2, EEF1D, EEF1G, EEF2, EFL1, EFNB1, EHD1, EHD3, EHD4, EIF3B, EIF4B, EIF5A, EIF5A2, ELMO1, ELN, EMD, EMILIN1, ENDOD1, ENO1, ENO2, ENO3, ENOX2, EPB41, EPB42, EPPK1, EPS15, ERBB2, ERBIN, ERMAP, ESAM, ESYT1, ESYT2, ETFA, ETFB, EZR, F10, F11R, F12, F13A1, F13B, F2, F5, F7, F8, F9, FABP5, FAF2, FAM162A, FASN, FBLN1, FCER1G, FCGR3B, FCN2, FCN3, FERMT2, FERMT3, FETUB, FGA, FGB, FGF13, FGFR1OP2, FGG, FH, FHL1, FHOD1, FLG2, FLII, FLNA, FLNB, FLNC, FLOT1, FLOT2, FMNL1, FMNL2, FN1, FN3K, FRAT1, FYB1, FYN, G6PD, GAL, GALNT5, GANAB, GAPDH, GAPVD1, GATD3, GC, GCG, GCLM, GDI1, GDI2, GGA2, GGCT, GIT1, GJC1, GLIPR2, GLRX3, GLUD1, GMFG, GNA13, GNA15, GNAI2, GNAI3, GNAQ, GNAS, GNAZ, GNB1, GNB2, GNB4, GNG11, GNG12, GNG2, GNG5, GOLM1, GOLT1B, GOSR2, GOT2, GP1BA, GP1BB, GP5, GP9, GPD2, GPLD1, GPT, GPX1, GPX3, GRHPR, GSN, GSPT1, GSR, GSTK1, GSTM2, GSTO1, GSTP1, GSTT1, GTF2IRD1, GTPBP2, GUCY1A1, GUCY1B1, GYPA, GYPC, GYS1, H1-1, H1-2, H1-3, H1-4, H1-5, H2AC12, H2AC20, H2AC25, H2BC21, H2BC3, H4C1, HABP2, HACD3, HADH, HADHA, HADHB, HBA1, HBB, HBD, HCFC1R1, HCK, HFE, HGFAC, HIGD1A, HINT1, HINT2, HK1, HLA-A, HLA-B, HLA-C, HLA-E, HNRNPA2B1, HNRNPK, HP, HPR, HPRT1, HPSE, HPX, HRG, HRNR, HSD17B10, HSD17B12, HSD17B4, HSP90AA1, HSP90AB1, HSP90B1, HSPA1B, HSPA1L, HSPA2, HSPA5, HSPA6, HSPA8, HSPA9, HSPB1, HSPD1, HSPE1, HTRA1, HUWE1, HYOU1, ICAM2, IDH1, IDH2, IFIT2, IGFALS, IGFBP5, IGFBP6, IGH, IGL, IGLL5, IL16, ILK, IMMT, INF2, INHBC, INPP1, IPO5, IQGAP1, IQGAP2, IRAG1, ITGA2, ITGA2B, ITGA5, ITGA6, ITGAL, ITGB1, ITGB2, ITGB3, ITIH1, ITIH2, ITIH3, ITIH4, ITPR1, ITPR2, ITSN1, JAM3, JCHAIN, JUP, KALRN, KATNAL2, KCNH1, KEL, KIAA0513, KIF2A, KIF5B, KLC1, KLKB1, KMT2C, KNG1, KPNB1, KPRP, KRAS, KRT1, KRT10, KRT13, KRT14, KRT15, KRT16, KRT17, KRT2, KRT4, KRT5, KRT6A, KRT6B, KRT72, KRT73, KRT77, KRT78, KRT80, KRT82, KRT9, KRTCAP2, KRTDAP, L3MBTL3, LAMTOR1, LASP1, LBP, LCAT, LCK, LCP1, LCP2, LDHA, LDHB, LECT2, LEP, LGALS3BP, LIMS1, LMAN1, LMAN2, LPA, LPCAT3, LRBA, LRG1, LRRC32, LRRC59, LRRFIP1, LRRFIP2, LRRN4, LSP1, LTBP1, LUM, LY6G6F, LYN, LYZ, M6PR, MAGT1, MAOB, MAPK1, MAPRE2, MARCKS, MARCKSL1, MASP1, MASP2, MAVS, MBL2, MCU, MDH2, ME2, MFGE8, MGAT1, MGAT3, MGP, MGST2, MGST3, MINDY1, MLEC, MLYCD, MMP2, MMRN1, MOV10, MPIG6B, MPO, MPP1, MPST, MRPS31, MS4A1, MSN, MT-ATP6, MT-CO2, MTCH2, MTDH, MTHFD1, MTM1, MTPN, MYADM, MYCT1, MYH14, MYH15, MYH2, MYH9, MYL1, MYL11, MYL12A, MYL12B, MYL6, MYL9, MYLK, MYO18A, MYO1C, MYO1G, MYO5A, MYO5B, MYO5C, NAP1L1, NAP1L4, NAPA, NBEAL2, NCKAP1, NCKAP1L, NCSTN, NDUFA9, NDUFB9, NDUFS1, NEK9, NEXN, NHERF1, NHERF2, NHLRC2, NID1, NIPBL, NME1, NME2, NNT, NPM1, NPTN, NRGN, NT5C3B, NXN, OAF, OGDH, OIT3, OPA1, ORM1, ORM2, ORMDL3, OXCT1, P4HB, PABPC1, PABPC4, PAICS, PAM, PARK7, PARVA, PARVB, PCBP1, PCBP2, PCBP3, PCMT1, PCOLCE, PCYOX1, PDCD10, PDCD6, PDCD6IP, PDE3A, PDE5A, PDHA1, PDHB, PDIA3, PDIA6, PDLIM1, PDLIM5, PEBP1, PECAM1, PES1, PF4, PF4V1, PFDN5, PFKL, PFKP, PFN1, PGAM1, PGK1, PGLYRP2, PGM1, PGRMC1, PGRMC2, PHB1, PHB2, PHLDB1, PIGR, PIK3C2G, PIP, PIP4K2A, PIP4K2B, PIP4P2, PKM, PKP1, PLEC, PLEK, PLEKHO2, PLG, PLGRKT, PLP2, PLS3, PLTP, PON1, PON2, PON3, POSTN, PPA2, PPBP, PPIA, PPIB, PPIF, PPM1A, PPP1CA, PPP1CB, PPP2CA, PPP2R1A, PPP2R1B, PPP3CA, PPP6C, PRAF2, PRAP1, PRDX1, PRDX2, PRDX3, PRDX4, PRDX5, PRDX6, PRG4, PRH1, PRKACB, PRKAR1A, PRKAR2B, PRKCA, PRKCB, PRKCSH, PROC, PROS1, PRPSAP1, PRSS1, PRSS2, PRSS3, PRUNE1, PSMA1, PSMA2, PSMA4, PSMA5, PSMA6, PSMA7, PSMA8, PSMB1, PSMB2, PSMB3, PSMB4, PSMB6, PSMC1, PSMC2, PSMC3, PSMC5, PSMC6, PSMD13, PSMD14, PSMD2, PSMD3, PSME1, PSTPIP2, PTGDS, PTGS1, PTPN1, PTPN12, PTPN13, PTPN6, PTPRC, PTPRCAP, PTPRJ, PTTG1IP, PURA, PYGB, QSOX1, RAB10, RAB11A, RAB11B, RAB13, RAB14, RAB18, RAB1A, RAB1B, RAB21, RAB27B, RAB2B, RAB32, RAB35, RAB37, RAB5A, RAB5B, RAB5C, RAB6A, RAB6B, RAB6C, RAB7A, RAB8A, RAB8B, RAC1, RAC2, RAC3, RALA, RALB, RAN, RAP1A, RAP1B, RAP1GAP2, RAP2B, RASA1, RASA3, RASGRP2, RBP3, RBP4, RDH11, RECQL5, REEP5, RER1, RFC5, RGS18, RGS19, RHAG, RHD, RHOA, RHOC, RHOG, RNASE4, RNH1, ROCK1, ROCK2, RP1, RPLP2, RPN1, RPN2, RRAS2, RSU1, RTEL1, RTN1, RTN2, RTN3, RTN4, RUFY1, RUVBL1, RUVBL2, S100A4, S100A8, S100A9, SAA1, SAA2, SAA2-SAA4, SAA4, SACM1L, SAR1A, SARS2, SBSN, SCAMP1, SCAMP2, SCARF1, SCCPDH, SEC22B, SELENOP, SELP, SEMA3B, SEPTIN6, SERPINA1, SERPINA10, SERPINA3, SERPINA4, SERPINA5, SERPINA6, SERPINA7, SERPINB1, SERPINB12, SERPINC1, SERPIND1, SERPINF1, SERPINF2, SERPING1, SERPINH1, SFXN1, SFXN3, SH2D4B, SH3BGRL3, SHBG, SHMT2, SKAP2, SKP1, SLC14A1, SLC16A3, SLC25A1, SLC25A11, SLC25A3, SLC25A5, SLC25A6, SLC29A1, SLC2A1, SLC2A14, SLC2A3, SLC35E1, SLC43A3, SLC44A1, SLC44A2, SLC4A1, SLC9A9, SLK, SLMAP, SMIM1, SMTN, SNAP23, SNAP29, SNCA, SNTB1, SOD2, SORD, SPARC, SPCS3, SPECC1, SPP2, SPTA1, SPTAN1, SPTB, SPTBN1, SPTBN2, SPTLC2, SQOR, SRC, SRGN, SRPRB, SSBP1, SSR3, SSR4, ST13, ST6GAL1, STAT3, STAT5B, STEAP3, STIM1, STK10, STK24, STK31, STOM, STRAP, STT3A, STT3B, STX11, STX4, STX7, STXBP2, STXBP3, SULT1A1, SULT1A2, SULT1A4, SUMF2, SURF4, SYNCRIP, SYTL4, TAGLN2, TAOK3, TAP1, TBCC, TBCK, TBXAS1, TCEAL7, TCP1, TESC, TF, TFRC, TGFB1, TGFB1I1, TGFBI, THBS1, THBS2, THBS4, THRAP3, TJP2, TKFC, TKT, TLN1, TLN2, TMBIM1, TMED10, TMED2, TMED9, TMEM109, TMEM147, TMEM14C, TMEM167A, TMEM40, TMEM43, TMEM63A, TMEM80, TMOD1, TMOD3, TMSB4X, TMT1A, TMX1, TNNI2, TOLLIP, TOMM40, TONSL, TOR4A, TPI1, TPM1, TPM2, TPM3, TPM4, TPP2, TREML1, TRIB3, TRIM58, TRPC6, TSG101, TSKU, TSPAN32, TSPAN9, TST, TTN, TTR, TTYH3, TUBA1A, TUBA1B, TUBA1C, TUBA3C, TUBA4A, TUBA8, TUBAL3, TUBB, TUBB1, TUBB2B, TUBB4A, TUBB4B, TUBB8, TUFM, TWF2, TXN, UBA1, UBA52, UBASH3B, UBE2L3, UBE2O, UBR4, UGP2, UNC13D, UNC45A, UQCR11, UQCRB, UQCRC1, UQCRC2, USP5, UTP3, UTRN, VAMP2, VAMP3, VAMP7, VAMP8, VAPA, VAPB, VASP, VCL, VCP, VDAC1, VDAC2, VDAC3, VPS35, VTN, VWF, WASF2, WDR1, WDR44, WNK2, XK, XPO1, YWHAB, YWHAE, YWHAG, YWHAH, YWHAQ, YWHAZ, ZBED1, ZC3H18, ZMPSTE24, ZNF33A, ZNF500, ZNF618, ZYX
